Paper: PMC13603149
Source: Rummagene, which extracts columns of genes from supplementary tables. Genes are given as human symbols even where the study used another organism, and not in the table's order.

Column: v1.xml-Table_2-Gene
Genes (7): G6PD, KLF4, LEF1, LIF, NANOG, POU5F1, SOX2
